Paper: PMC11050229
Source: Rummagene, which extracts columns of genes from supplementary tables. Genes are given as human symbols even where the study used another organism, and not in the table's order.

Column: ijms-25-04343.nxml-Table_2-Name
Genes (22): ALDOA, ATP5PF, BCAP31, CCT8, COX5B, EEF1A1, EEF1B2, EZR, HDLBP, HNRNPH1, HSP90B1, HSPA5, HSPA8, IGF2BP1, MYH9, PDIA4, RNPS1, RPL18, RPL8, TLE6, TUFM, YWHAZ

Column: ijms-25-04343.nxml-Table_3-Name
Genes (20): COA3, COL1A2, EMG1, GNG12, H2BC18, H2BC3, HMGA1, KHDC3L, KPNA2, LGALS1, PLK1, PRXL2A, PSME3IP1, RPL12, RPL36A, RPS25, RRP9, TRA2B, UQCRFS1, YIPF3

Column: ijms-25-04343.nxml-Table_4-Name
Genes (19): ANXA2, DSP, FHL1, FTO, GLUD1, H1-5, H2BC17, JUP, KRT32, KRT82, KRT86, LAP3, LDHA, LMNA, MDM4, MT1X, PKP1, PLP2, SUN2
